Paper: PMC11324510
Source: Rummagene, which extracts columns of genes from supplementary tables. Genes are given as human symbols even where the study used another organism, and not in the table's order.

Column: 41587_2023_1949_MOESM3_ESM.xlsx-Supplementary_Table6-Supplementary_Table_6_TP53_pathway_genes_list
Genes (340): FUCA1, PTPRE, E2F7, NECTIN4, CCNG1, HES1, REV3L, KSR1, SCIN, ARC, PERP, TP53I3, BAX, TMEM68, DGKA, CPEB2, NINJ1, TIGAR, ORAI3, APAF1, TP53INP1, LACC1, TRIAP1, EI24, ALDH1A3, INPP1, SCRIB, RNASE7, ARVCF, SOCS4, PRKX, GCC2, INSYN2A, ADGRG1, PLXNB2, GLS2, MICALL1, CEL, COL7A1, KCNN4, SLC9A1, PANK2, RPS27L, TLR3, NTPCR, DDB2, NADSYN1, KRT8, PPP4R3A, YPEL3, CES2, S100A2, ACYP2, STX6, LRPAP1, RBM38, ZNF79, GASK1B, RND3, MDM2, RHOC, SERPINE1, TSPAN11, NYNRIN, TNFRSF10A, SLC25A45, AK3, SLC12A4, CAV1, ANXA4, PGF, INKA2, GPC1, SFN, MFAP3L, EFNB1, TEX9, MR1, PSTPIP2, ZNF488, CCDC51, BTG3, BTBD10, SCN4B, PRDM1, NEFL, KRT15, CDH8, SESN2, STK17A, CERS5, NUPR1, NDUFAF8, NKAIN4, PGAP1, FBXO22, RGS20, GPX1, POLH, CYFIP2, LRATD2, PMAIP1, FAM13C, DUSP7, CDKN1A, RABGGTA, SNX2, MYBPHL, CLDN1, ITGA3, COQ8A, PPM1D, HSPA4L, PPFIBP1, ISCU, METTL8, SUSD6, ICOSLG, COBLL1, PRKAB2, ARHGEF3, PLCXD2, VCAN, PLK2, LPXN, PDE4C, ZNF561, ZNF195, EPHA2, IER5, DHRS3, POU3F1, GBE1, FAS, DDIT4, TNFRSF10D, ACER2, TRAK1, VDR, CYRIA, EBI3, SERTAD1, PANK1, IGDCC4, CAVIN2, KITLG, PHPT1, ANKRA2, EDA2R, LIF, RNF144B, TAB3, TSKU, BMP7, GPR87, CASP6, PCLO, STAT3, BHLHE40, CSNK1G1, PLCL2, PCNA, SEMA3B, SLC4A11, SULF2, SCN2A, CPEB4, CSF1, AMZ2, BLCAP, MYOF, BORCS7, JAG1, FHL2, TMEM63B, CAPN2, SDC4, TRAF4, TCAIM, TMEM8B, CCNK, EDN2, TP53I11, RGL1, FBXO32, CMBL, BTG1, TRIM38, PTPRU, CPE, DAPK1, BBC3, NOTCH1, SERPINB5, GDF15, AMOTL1, TM7SF3, CLCA2, PCBP4, CDIP1, PARD6G, IGFBP7, EPS8L2, BCL2L1, RAP2B, SLC30A1, PHLDA3, CROT, ZNF219, CLP1, CFLAR, APOBEC3H, CD82, MAST4, ABHD4, ZMAT3, ENC1, BLOC1S2, RNF19B, DOCK8, DNAI3, STEAP3, HHAT, PPP1R3C, DUSP11, DNAJB2, ISYNA1, EML2, RGMA, PTP4A1, ASCC3, BTG2, BCL6, GNAI1, FCHO2, SCN3B, AEN, MYLK, CCDC90B, EPN3, SLC44A5, MON2, NFKBIA, DDR1, MYO6, FCHSD2, DYRK3, TNFAIP8, TSLIG3C, MKNK2, KLHDC7A, AKAP9, ENPP2, LRP1, BBS2, TSGA10, APOBEC3C, TP53, DRAM1, RALGDS, GRHL3, LIMK2, PLEKHF1, TRIML2, PGPEP1, TP73, PTAFR, ATF3, LAPTM5, PRKAB1, PAQR7, MCC, GADD45A, FOSL1, TET2, IKBIP, RGS16, RETSAT, ASTN2, RRM2B, LCE1E, ALOX5, UNC5B, TNFRSF10B, TRIM22, PLK3, ZNF385A, SESN1, PLXNB1, NLRP1, TRIP6, TGFA, SYTL1, FBXW7, ACTA2, IL1B, CGB7, UQCC1, SAC3D1, MLF2, DUSP14, CPSF4, PADI4, ETV7, PPM1J, PRODH, DUSP5, PIDD1, CHST14, RAD51C, ABCA12, TEP1, RPS19, FLRT2, PML, SPATA18, PLLP, RRAD, LMNA, VWCE, DCP1B, TRIM5, PLTP, SMAD3, TRIM32, ABTB2, XPC, ZNF337, FDXR, CYP4F3, MIMS2, HRAS, NHLH2, TNFRSF10C, MRPL49, AIFM2, HSD17B3, CATSPERG, P3H2, HES2

Column: 41587_2023_1949_MOESM3_ESM.xlsx-Supplementary_Table7-Supplementary_Table_7_HCT116_I195T_clone_Bulk_RNA_sequencing
Genes (97): HPCAL1, ALDH1A3, CIRBP, LURAP1L, RPL31, TRIB3, FAM241A, RPL10, NIT1, TIMP2, PFN1, EIF1, SEPHS2, RHOBTB3, CDC42EP1, PPP1R15A, KRT19, EIF5A, NQO1, LMO4, PYCR1, ATP5MC1, SNRPA, FASN, PHLDA1, LGALS1, PHGDH, PTMS, BEX2, IER3, ODC1, CDKN2A, SRSF3, LARP6, EEF1D, KCNG1, ARL6IP4, ANXA1, EGR1, RPL27, GAPDH, MT1E, SLC3A2, SLC1A5, VGF, GADD45A, ERRFI1, FOS, ISG15, JUNB, PLP2, RBM3, CEBPG, MAP1LC3B, TMED9, TNFRSF12A, HSPE1, RPS4X, IER2, RPL10A, MT1X, NDUFS5, HSPA8, BAX, TSC22D3, RBCK1, ZNF580, PFDN2, PLEK2, ARF5, PCK2, KLF2, EREG, PRDX1, COX6B1, RPS20, CNBP, SLC7A11, UPP1, ELOB, DDIT4, HINT2, TMSB4X, GOT1, ASNS, PHPT1, CHAC1, NT5E, RPS28, RPL23, MTHFD2, RPS26, PSAT1, ETV5, CEBPB, MT2A, AP3S1

Column: 41587_2023_1949_MOESM3_ESM.xlsx-Supplementary_Table8-Supplementary_Table_8_HCT116_Y220C_clone_Bulk_RNA_sequencing
Genes (98): IL20RB, HINT2, RPL31, CDC42EP1, CNBP, SLC1A5, SLC67A1, HPCAL1, SEPHS2, VGF, FASN, EREG, TRIOBP, KCNG1, IER2, UQCR10, MTHFD2, EXOSC8, ERRFI1, PLP2, RHOBTB3, NIT1, MAP1LC3B, PSAT1, IER3, KLF2, PTMS, TRIB3, RPL10A, ATP6V0C, RPL38, IFITM3, ELOB, MT1E, RPS4X, RAC1, PHLDA1, NDUFS5, COX6B1, ALDH1A3, ATP5MC1, BEX2, RPL23, DDIT4, ODC1, JUNB, CDKN2A, FOS, TSC22D3, ANXA1, PPP1R15A, RBCK1, ARGLU1, SLC7A11, BAX, LGALS3BP, GAPDH, HSPE1, NFE2L2, LARP6, TMED9, PFDN2, SNRPA, PFN1, ASNS, NQO1, UPP1, LMO4, LGALS1, PHPT1, MT2A, PHGDH, PRDX1, TOP1, GOT1, TMSB4X, CLIC1, SLC3A2, RBM3, EIF1, GADD45A, SRSF3, AP3S1, CHAC1, RPL27, CEBPB, EIF4A2, EGR1, TNFRSF12A, PCK2, CIRBP, LURAP1L, SYTL1, HSPA8, ISG15, FAM241A, RPS28, EIF5A
